Paper: PMC10150777
Gene lists read by software from the paper's tables and supplementary files (Rummagene). Names were converted to human gene symbols, whatever the organism studied; row order is not kept.

Column: crc-22-0402-s04.xlsx-A_Class3_SNVs_indels-Ref_Gene
Caption: 1kGP (n = 2,504). The prevalence of class 1–3 variants was 9.42% in 1kGP (**Supplementary Table S3**)  1000G Variants  Click here for additional data file
Genes (83): ABCA4, ABCD1, AKT1, ALDH2, ATM, BRCA1, BRCA2, BRIP1, BUB1B, CANT1, CD79B, CDH1, CHEK2, CIITA, DKC1, EGFR, ELN, EPCAM, ERCC2, ERCC3, ERCC5, EZH2, FANCA, FANCC, FANCE, FLNA, GPHN, HMGA2, HNF1A, IDH1, IGF2, IGF2R, ITK, JAK2, KDM5C, KLF6, LCK, LIFR, LZTR1, MAP2K1, MEN1, MFN2, MLH1, MPL, MUTYH, NBN, NIN, NSD1, PALB2, PAX8, PDGFRB, PINK1, PMS2, POLG, PRF1, PTEN, RAB27A, RAG1, RB1, RECQL4, RET, RTEL1, SBDS, SCN9A, SDHA, SDHB, SDHD, SLC34A2, SMO, SOS1, TERT, TFRC, TGFBR2, TINF2, TP53, TRIP11, TSHR, TYK2, UNC13D, WAS, WRN, WT1, XRCC2

Column: crc-22-0402-s04.xlsx-A_Class3_SNVs_indels-Gene_ensGene
Caption: 1kGP (n = 2,504). The prevalence of class 1–3 variants was 9.42% in 1kGP (**Supplementary Table S3**)  1000G Variants  Click here for additional data file
Genes (82): ABCA4, ABCD1, AKT1, ALDH2, ATM, BRCA1, BRCA2, BRIP1, BUB1B, CANT1, CD79B, CDH1, CHEK2, CIITA, DKC1, EGFR, ELN, EPCAM, ERCC2, ERCC5, EZH2, FANCA, FANCC, FANCE, FLNA, GPHN, HMGA2, HNF1A, IDH1, IGF2, IGF2R, ITK, JAK2, KDM5C, KLF6, LCK, LIFR, LZTR1, MAP2K1, MEN1, MFN2, MLH1, MPL, MUTYH, NBN, NIN, NSD1, PALB2, PAX8, PDGFRB, PINK1, PMS2, POLG, PRF1, PTEN, RAB27A, RAG1, RB1, RECQL4, RET, RTEL1, SBDS, SCN9A, SDHA, SDHB, SDHD, SLC34A2, SMO, SOS1, TERT, TFRC, TGFBR2, TINF2, TP53, TRIP11, TSHR, TYK2, UNC13D, WAS, WRN, WT1, XRCC2

Column: crc-22-0402-s03.xlsx-A_CPG_Tier_1-3_List-Gene
Caption: predisposition genes (n = 60): 60 autosomal dominant CPG [from Zhang and colleagues (43); **Supplementary Table S2**]  Tier 1-3 Gene Lists  Click here for additional data file
Genes (573): ABCA4, ABCD1, ABI1, ABL1, ABL2, ABRAXAS1, ACKR3, ACSL3, ACSL6, ACVR1, AFDN, AFF1, AFF3, AFF4, AKAP9, AKT1, AKT2, ALDH2, ALK, AMER1, APC, ARHGAP26, ARHGEF12, ARID1A, ARID2, ARID5B, ARNT, ASPSCR1, ASXL1, ATIC, ATM, ATRX, AXIN1, AXIN2, BAP1, BARD1, BCL10, BCL11A, BCL11B, BCL2, BCL3, BCL6, BCL7A, BCL9, BCOR, BCR, BIRC3, BLM, BMP4, BMPR1A, BRAF, BRCA1, BRCA2, BRD3, BRD4, BRIP1, BTG1, BTK, BUB1B, CAMTA1, CANT1, CARD11, CARS1, CASP10, CASP8, CBFA2T3, CBFB, CBL, CBLB, CBLC, CCDC6, CCNB1IP1, CCND1, CCND2, CCND3, CCNE1, CD274, CD74, CD79A, CD79B, CDC25A, CDC73, CDH1, CDH11, CDK12, CDK4, CDK6, CDKN1A, CDKN1C, CDKN2A, CDKN2C, CDX2, CEBPA, CEP43, CHCHD7, CHD4, CHEK2, CHIC2, CHN1, CIC, CIITA, CLP1, CLTC, CLTCL1, CNBP, CNTRL, COL1A1, COX6C, CREB1, CREB3L1, CREB3L2, CREBBP, CRLF2, CRTC1, CRTC3, CTNNB1, CYLD, DAXX, DDB2, DDIT3, DDX10, DDX5, DDX6, DEK, DICER1, DIP2B, DIS3L2, DKC1, DNM2, DNMT3A, DUSP10, EBF1, ECT2L, EGFR, EIF3H, EIF4A2, ELANE, ELF4, ELK4, ELL, ELN, EML4, EP300, EPCAM, EPS15, ERBB2, ERCC1, ERCC2, ERCC3, ERCC4, ERCC5, ERG, ETV1, ETV4, ETV5, ETV6, EWSR1, EXT1, EXT2, EZH2, EZR, FANCA, FANCB, FANCC, FANCD2, FANCE, FANCF, FANCG, FANCI, FANCL, FANCM, FAP, FAT3, FBXO11, FBXW7, FCGR2B, FCRL4, FEV, FGFR1, FGFR2, FGFR3, FGFR4, FH, FHIT, FIP1L1, FLCN, FLI1, FLNA, FLT3, FNBP1, FOXL2, FOXO1, FOXO3, FOXO4, FOXP1, FRG1, FRG2, FSTL3, FUBP1, FUS, G6PC3, GAR1, GAS7, GATA1, GATA2, GATA3, GMPS, GNA11, GNAQ, GNAS, GOLGA5, GOPC, GPC3, GPHN, GREM1, GRIN2A, H3-3A, H4C9, HAX1, HERPUD1, HEY1, HIP1, HLF, HMGA1, HMGA2, HNF1A, HNRNPA2B1, HOOK3, HOXA11, HOXA13, HOXA9, HOXB13, HOXC11, HOXC13, HOXD11, HOXD13, HRAS, HSP90AA1, HSP90AB1, IDH1, IDH2, IGF2, IGF2R, IGH, IGK, IGL, IKZF1, IL2, IL21R, IL6ST, IL7R, IRF4, ITK, JAK1, JAK2, JAK3, JAZF1, JUN, KAT6A, KAT6B, KDM5A, KDM5C, KDM6A, KDR, KDSR, KIAA1549, KIF5B, KIT, KLF6, KLK2, KMT2A, KMT2C, KMT2D, KNL1, KRAS, KTN1, LAMA5, LASP1, LCK, LCP1, LEF1, LHFPL6, LIFR, LMO1, LMO2, LPP, LRIG3, LYL1, LZTR1, MAF, MAFB, MALT1, MAML2, MAP2K1, MAP2K2, MAP2K4, MAX, MDM2, MDM4, MECOM, MED12, MEN1, MET, MFN2, MITF, MLF1, MLH1, MLLT1, MLLT10, MLLT11, MLLT3, MLLT6, MN1, MNX1, MPL, MRE11, MRTFA, MSH2, MSH6, MSI2, MSN, MTCP1, MTOR, MUC1, MUTYH, MYB, MYC, MYCL, MYCN, MYD88, MYNN, NACA, NBN, NCKIPSD, NCOA1, NCOA2, NCOA4, NDRG1, NF1, NF2, NFE2L2, NFIB, NFKB2, NHP2, NIN, NKX2-1, NONO, NOP10, NOTCH1, NOTCH2, NPAT, NPM1, NR4A3, NRAS, NSD1, NSD2, NTRK1, NTRK3, NUMA1, NUP214, NUP98, NUTM1, NUTM2A, NUTM2B, OLIG2, OMD, OTX2, P2RY8, PALB2, PALLD, PATZ1, PAX3, PAX5, PAX7, PAX8, PBRM1, PBX1, PCM1, PCSK7, PDCD1LG2, PDE4DIP, PDGFB, PDGFRA, PDGFRB, PER1, PHF6, PHOX2B, PICALM, PIK3CA, PIK3R1, PIM1, PINK1, PLAG1, PMEL, PML, PMS1, PMS2, POLD1, POLD3, POLE, POLG, POT1, POU2AF1, POU2AF3, POU5F1, PPARG, PPM1D, PPP2R1A, PRCC, PRDM1, PRDM16, PRF1, PRKAR1A, PRRX1, PSIP1, PTCH1, PTEN, PTPN11, RAB27A, RABEP1, RAD50, RAD51B, RAD51C, RAD51D, RAF1, RAG1, RAG2, RALGDS, RANBP17, RAP1GDS1, RARA, RB1, RBM15, RBM8A, RECQL4, REL, RET, RHBDF2, RHOH, RHPN2, RMI2, RNF213, ROS1, RPL11, RPL22, RPL35A, RPL5, RPN1, RPS17, RPS19, RPS24, RPS7, RTEL1, RUNX1, SBDS, SCG5, SCN9A, SDC4, SDHA, SDHAF2, SDHB, SDHC, SDHD, SEPTIN5, SEPTIN6, SEPTIN9, SET, SETD2, SF3B1, SFPQ, SH2B3, SH2D1A, SH3GL1, SHOC2, SHROOM2, SLC34A2, SLC45A3, SMAD4, SMAD7, SMARCA4, SMARCB1, SMC1A, SMO, SND1, SNX29, SOCS1, SOS1, SOX2, SPECC1, SPRED1, SRGAP3, SRSF2, SRSF3, SS18, SS18L1, SSX1, SSX2, SSX4, STK11, STX11, STXBP2, SUFU, SUZ12, SYK, TAF15, TAL1, TAL2, TCEA1, TCF12, TCF3, TCF7L1, TCF7L2, TCL1A, TENT5C, TERT, TET1, TET2, TFE3, TFG, TFPT, TFRC, TGFBR1, TGFBR2, THRAP3, TINF2, TLX1, TLX3, TMEM127, TMPRSS2, TNFAIP3, TNFRSF14, TNFRSF17, TOP1, TP53, TPM3, TPM4, TPR, TRA, TRB, TRD, TRG, TRIM24, TRIM27, TRIM33, TRIP11, TSC1, TSC2, TSHR, TTL, TYK2, U2AF1, UNC13D, USP6, VHL, VTI1A, WAS, WDCP, WIF1, WRAP53, WRN, WT1, WWTR1, XPA, XPC, XPO1, XRCC2, YWHAE, ZBTB16, ZMYM2, ZNF331, ZNF384, ZNF521, ZRSR2

Column: crc-22-0402-s02.xlsx-B_Wt_TP53_Cohort-VUS_SNV_AutosomalDominant
Caption: data for 49 patients with WGS were right censored at death or last follow-up (**Supplementary Table S1A**)  LFS Cohort  Click here for additional data file
Genes (5): BMPR1A, CDKN1C, CEBPA, PMS2, SDHD

Column: crc-22-0402-s02.xlsx-B_Wt_TP53_Cohort-VUS_SNV_AR
Caption: data for 49 patients with WGS were right censored at death or last follow-up (**Supplementary Table S1A**)  LFS Cohort  Click here for additional data file
Genes (6): DDB2, ERCC4, FANCD2, RECQL4, TERT, WRN

Column: crc-22-0402-s06.xlsx-B_Class2_SNVs_indels-Ref_Gene; crc-22-0402-s06.xlsx-B_Class2_SNVs_indels-Gene_ensGene
Caption: test, 1kGP: P = 1.29 × 10−5; KiCS: P = 1.56 × 10−3 groups (**Supplementary Table S5**)  LFS Variants  Click here for additional data file
Genes (5): ATM, ERCC3, FANCM, WRN, XPC

Column: crc-22-0402-s06.xlsx-C_Class3_SNVs_indels-Ref_Gene; crc-22-0402-s06.xlsx-C_Class3_SNVs_indels-Gene_ensGene
Caption: test, 1kGP: P = 1.29 × 10−5; KiCS: P = 1.56 × 10−3 groups (**Supplementary Table S5**)  LFS Variants  Click here for additional data file
Genes (18): ACVR1, AXIN1, CHD4, CHEK2, EZH2, FAT3, FGFR4, HAX1, HNF1A, IGF2, KAT6A, KMT2C, LEF1, LZTR1, MTOR, POLG, USP6, XRCC1

Column: crc-22-0402-s06.xlsx-E_Class4_SNVs_indels-Ref_Gene; crc-22-0402-s06.xlsx-E_Class4_SNVs_indels-Gene_ensGene
Caption: test, 1kGP: P = 1.29 × 10−5; KiCS: P = 1.56 × 10−3 groups (**Supplementary Table S5**)  LFS Variants  Click here for additional data file
Genes (6): BRAT1, DDX11, FMN2, HSPA9, MMP13, SND1

Column: crc-22-0402-s06.xlsx-G_Class5_SNVs_indels-Ref_Gene
Caption: test, 1kGP: P = 1.29 × 10−5; KiCS: P = 1.56 × 10−3 groups (**Supplementary Table S5**)  LFS Variants  Click here for additional data file
Genes (50): AFF1, ALDH2, ARNT, ASXL1, ATM, BCL3, BRD3, BRIP1, CAMTA1, CIC, CNTRL, ELN, ERBB2, ERG, FANCM, FGFR4, GMPS, GOPC, HLF, HOXC13, IL21R, KAT6A, KLK2, KMT2C, KTN1, LAMA5, LCP1, MAML2, MECOM, MN1, MRTFA, MYCN, MYNN, NCOA1, NRAS, NUMA1, NUP214, P2RY8, PDGFRB, PPP2R1A, PTCH1, RAB27A, RABEP1, RANBP17, RECQL4, ROS1, RTEL1, SSX1, TCF3, XPA

Column: crc-22-0402-s06.xlsx-G_Class5_SNVs_indels-Gene_ensGene
Caption: test, 1kGP: P = 1.29 × 10−5; KiCS: P = 1.56 × 10−3 groups (**Supplementary Table S5**)  LFS Variants  Click here for additional data file
Genes (50): AFF1, ALDH2, ARNT, ASXL1, ATM, BCL3, BRD3, BRIP1, CAMTA1, CIC, CNTRL, ELN, ERBB2, ERG, FANCM, FGFR4, GMPS, GOPC, HLF, HOXC13, IL21R, KAT6A, KDR, KLK2, KMT2C, KTN1, LAMA5, LCP1, MAML2, MECOM, MN1, MRTFA, MYCN, MYNN, NCOA1, NRAS, NUMA1, NUP214, P2RY8, PDGFRB, PPP2R1A, PTCH1, RAB27A, RABEP1, RANBP17, RECQL4, ROS1, SSX1, TCF3, XPA

Column: crc-22-0402-s06.xlsx-H_Other_SVs-Gene_name
Caption: test, 1kGP: P = 1.29 × 10−5; KiCS: P = 1.56 × 10−3 groups (**Supplementary Table S5**)  LFS Variants  Click here for additional data file
Genes (35): ACTN4, ALDH7A1, ALG3, ATAD3A, ATF6, ATP1B2, C7, CC2D2A, CERS6, CYP2A6, ESCO2, EYS, FA2H, FAM20C, FOXK1, FRAS1, FSHR, GON4L, IBA57, IQCE, MAP4K1, MITF, MTMR2, MYMK, NUBPL, PIEZO1, RSPO2, RYR1, SF3B4, SGCB, SLC38A8, SOX5, STRA6, TMEM126B, UNC119B

Column: crc-22-0402-s07.xlsx-A_cisCSCE-UCSC_RefGene_Name
Caption: and external cohort (Fig. 4A); 4.2% (39/931) of the probes lie in cancer genes (**Supplementary Table S6**)  cisCSCE  Click here for additional data file
Genes (342): ABCA8, ABCB8, ABHD16B, ABTB2, ACKR1, ADAM11, ADAM30, ADAT1, ADGRG3, ADISSP, AGPAT4, AHCYL1, ALOX5AP, AMOTL1, ANKRD33B, ANTXR1, AOAH, APOA2, APOLD1, AQP5, ARHGAP15, ARHGAP32, ARHGEF10, ARL5C, ARMC2, ARMC9, ASAP1, ASB2, ASXL2, ATL3, ATP10A, ATP11B, AVIL, AZU1, B2M, B3GNT6, B4GALT1, BCL2L15, BCL9L, BCORL1, BGLAP, BHLHE40, BMPR1B, BPIFB4, C17orf75, CACNA1B, CALHM1, CAMKMT, CAPN12, CAPN14, CAPZB, CARMIL1, CBFA2T3, CCDC12, CCL1, CCL3, CD177, CD1D, CD300LB, CDH1, CDHR2, CDRT4, CEACAM8, CEBPE, CFAP299, CFAP46, CHST11, CLRN2, COMMD3, COX10, COX17, COX19, CPAP, CRADD, CRYBB1, CSF1R, CSF2, CSF2RB, CSGALNACT2, CTSZ, CXCR1, CXCR5, CYSTM1, CYYR1, DCBLD1, DCTN2, DDX6, DEDD2, DEFA4, DENND3, DIP2C, DIPK1B, DNAJC5, DPM2, DPPA4, DRGX, EBF1, EFHD2, EIF3A, EIPR1, ELANE, EPDR1, EPHB3, EPHB6, ETV6, F12, FADS2, FAM117B, FAM216B, FANCE, FBXL18, FBXL22, FCRLB, FDFT1, FGFBP2, FGR, FMNL2, FOXJ2, FOXK1, FOXK2, FRMD4B, FTO, GABRR2, GAL3ST1, GALNT2, GALNT6, GAPT, GBGT1, GFI1, GIMAP7, GNPTG, GPC6, GRK5, GRN, GSAP, GYG1, HDAC4, HK2, HLA-DMB, HMGB1, HOXA9, HPR, HS3ST3B1, HS6ST1, HSPA1B, HYAL2, IFI30, IGF1R, IGF2R, IGFBP4, IKBKB, IKZF4, IL12B, IL1B, IL1R1, IL23A, INHBE, INTS3, IRAK2, ITGA11, ITGA9, ITGAE, JAZF1, KCTD10, KDM4A, KIAA1614, KIAA1671, KIF18A, KLHL8, LDHB, LENG8, LGALS3BP, LIMK2, LIPC, LIPN, LMO2, LOXL2, LPCAT1, LRG1, LRMDA, LRP1, LRP4, LRRC25, LRRC8B, LYL1, MACROD1, MAP2K3, MAP3K5, MAP3K6, MAP7, MARCO, MED13L, MEFV, MEGF6, MGAT5, MINPP1, MLST8, MPO, MRC2, MS4A4A, MSRB1, MSS51, MTF1, MTHFD1L, MYBPHL, MYCBP2, MYO1A, NCKAP5L, NEO1, NINJ2, NKG7, NOD2, NPLOC4, NT5DC1, OLR1, OR2B2, OR6P1, OR7G3, OSBPL10, P4HA3, PACC1, PADI4, PANK4, PAPSS1, PATL2, PCSK5, PDGFRB, PDZD4, PGS1, PIEZO1, PIGB, PIGL, PIK3R6, PIM1, PIP4K2A, PIP5K1C, PKNOX2, PLEK, PLXNB2, PPFIA4, PPM1H, PPP1R3F, PRDM8, PRTN3, PSMB7, PTPN7, PTPRE, PXMP2, RAB20, RAB27A, RAPGEF1, RASAL1, RASAL2, RNASE2, RNASE3, ROR2, RTKN2, S100A11, SDC2, SEC22A, SEMA6B, SERPINB10, SERPINF1, SF3B3, SFRP4, SH3BP5, SH3PXD2B, SIGLEC12, SIPA1L1, SKI, SLC10A1, SLC12A7, SLC17A9, SLC27A1, SLC2A5, SLC33A1, SLC36A1, SLC41A1, SLC43A2, SLC47A1, SLC49A3, SLC9D1, SMAD3, SMG1, SNED1, SNTB1, SNX8, SOCS2, SORL1, SOX13, SP4, SPIRE2, SPMIP4, SPRYD4, SRSF3, STING1, SUFU, SUSD6, TAS2R40, TBATA, TBCD, TC2N, TCN1, TEAD3, TECR, TERF2IP, TET3, TIE1, TIMP2, TLR6, TMEM154, TMEM263, TNFAIP6, TNFAIP8, TNFRSF1A, TNFRSF9, TNS3, TNXB, TOP1MT, TP53INP2, TPM3, TRIB1, TSGA13, TUBB, TUBGCP2, TUSC2, TXNDC11, UBE2G1, UCK2, USHBP1, USP31, VAC14, VIM, WASF2, WDFY4, WNT4, XPO4, XYLT1, ZNF423, ZNF589, ZNF697, ZNF827

Column: crc-22-0402-s07.xlsx-A_cisCSCE-Gene
Caption: and external cohort (Fig. 4A); 4.2% (39/931) of the probes lie in cancer genes (**Supplementary Table S6**)  cisCSCE  Click here for additional data file
Genes (554): ABCA8, ABCB8, ABCG1, ABHD16B, ABR, ABTB2, ACACA, ACKR1, ACSF3, ADAM11, ADAM28, ADAM30, ADAT1, ADCY4, ADGRG3, ADISSP, AGPAT4, AGTR1, AHCYL1, AHCYL2, AKAP13, AKT3, ALDH3B1, ALOX5AP, AMOTL1, ANKRD33B, ANTXR1, AOAH, APOA2, APOLD1, AQP5, ARHGAP15, ARHGAP25, ARHGAP26, ARHGAP32, ARHGEF10, ARIH2, ARL5C, ARMC2, ARMC9, ARRB2, ARSB, ASAP1, ASB2, ASGR2, ASXL1, ASXL2, ATF7, ATG7, ATL3, ATP10A, ATP11B, ATP2B2, ATXN1, AVIL, AZU1, B2M, B3GNT6, B4GALT1, B4GALT4, BABAM2, BCAS3, BCKDHA, BCL11B, BCL2L15, BCL9L, BCORL1, BGLAP, BHLHE40, BMPR1B, BPIFB4, C17orf75, C5AR1, CACNA1B, CACNA1C, CALHM1, CAMKMT, CAPN12, CAPN14, CAPZB, CARMIL1, CAST, CBFA2T2, CBFA2T3, CBLC, CCDC12, CCDC148, CCDC33, CCL1, CCL3, CCND3, CCR5, CCR6, CD177, CD1D, CD247, CD300LB, CD44, CD58, CD63, CD82, CDH1, CDH23, CDHR2, CDK6, CDRT4, CEACAM8, CEBPE, CFAP299, CFAP46, CHD2, CHFR, CHST11, CLRN2, COMMD3, COX10, COX17, COX19, CPAP, CRADD, CRYBB1, CSF1R, CSF2, CSF2RB, CSGALNACT2, CSPP1, CST7, CTSZ, CUX1, CXCR1, CXCR5, CYFIP2, CYSTM1, CYYR1, DAGLB, DALRD3, DCBLD1, DCTN2, DDR1, DDX6, DEDD2, DEFA4, DENND3, DEPDC1, DIP2C, DIPK1B, DNAJC5, DNM3, DNMT3A, DNMT3B, DOCK9, DPM2, DPP3, DPPA4, DRGX, DST, DUSP3, EBF1, EFHD2, EGFL7, EIF3A, EIPR1, ELANE, EMCN, EPDR1, EPHB3, EPHB6, ESM1, ETS1, ETV6, EXOC1, F12, FADS2, FAM117B, FAM216B, FANCE, FBXL18, FBXL22, FBXL6, FBXW7, FCMR, FCRLB, FDFT1, FGF7, FGFBP2, FGGY, FGR, FKBP2, FLI1, FMNL2, FMNL3, FNDC4, FOXJ2, FOXK1, FOXK2, FRMD4B, FTO, FXYD1, FXYD2, GABBR1, GABRR2, GAL3ST1, GALNT2, GALNT6, GAPT, GAS7, GBGT1, GFI1, GGA1, GHDC, GIMAP7, GNPTG, GPC6, GPRC5C, GPX5, GRK5, GRN, GSAP, GYG1, HAL, HDAC4, HFE, HIF1A, HIVEP3, HK2, HLA-DMB, HMGB1, HMGB2, HMOX2, HNRNPLL, HOXA9, HPR, HS3ST3B1, HS6ST1, HSPA1B, HYAL2, ICAM2, IFI30, IFT140, IFT38, IFT54, IGF1R, IGF2R, IGFBP4, IKBKB, IKZF4, IL12B, IL16, IL17RE, IL1B, IL1R1, IL1RN, IL23A, IMMP2L, INHBE, INTS3, INTS6, IQCB1, IQSEC2, IRAK2, IRF5, ITGA11, ITGA9, ITGAE, ITGAX, ITSN1, JAZF1, KCNQ1, KCTD10, KDM1A, KDM4A, KDM5C, KIAA1614, KIAA1671, KIF18A, KIRREL3, KLHL5, KLHL8, KRT17, LAIR2, LAMA3, LDHB, LEF1, LENG8, LGALS3BP, LIMK2, LIPC, LIPN, LMNTD1, LMO2, LNPEP, LOXL2, LPCAT1, LRG1, LRMDA, LRP1, LRP4, LRRC25, LRRC8B, LYL1, MACROD1, MAP2K3, MAP3K5, MAP3K6, MAP7, MAPK8IP3, MARCO, MECOM, MED13L, MEFV, MEGF6, MFSD1, MGAT4B, MGAT5, MGLL, MGRN1, MINDY2, MINPP1, MLST8, MMRN2, MPO, MPRIP, MRC2, MS4A4A, MSH5, MSRB1, MSS51, MTF1, MTHFD1L, MUTYH, MXD3, MXI1, MYBPHL, MYCBP2, MYO1A, NCALD, NCKAP5L, NDUFAF3, NEO1, NIN, NINJ2, NKG7, NOD2, NOTCH4, NPLOC4, NR3C1, NRXN2, NSG1, NT5DC1, OLR1, OR2B2, OR6P1, OR7G3, OSBPL10, OTOA, P2RY12, P3H1, P4HA2, P4HA3, PACC1, PADI4, PANK4, PAPSS1, PAQR5, PARVB, PARVG, PATL2, PCSK5, PDE4D, PDGFB, PDGFRB, PDZD4, PGS1, PHACTR2, PIEZO1, PIGB, PIGL, PIK3R6, PILRA, PIM1, PIP4K2A, PIP5K1C, PKNOX2, PLAU, PLAUR, PLEK, PLXNB2, PNPLA1, PPFIA4, PPM1H, PPP1R3F, PRDM8, PRKCZ, PROM1, PRR5, PRTN3, PSMB7, PTPN7, PTPRE, PTPRJ, PXMP2, RAB20, RAB27A, RAB37, RAP1GAP2, RAPGEF1, RASAL1, RASAL2, RASSF1, RCAN1, RD3, RGS10, RIC1, RNASE2, RNASE3, RNASE9, RNF19A, ROR2, RORC, RPS6KA2, RPTOR, RTKN2, RUFY3, RUNX1, S100A11, S100P, SAA1, SAMD13, SBNO2, SCRN1, SDC2, SEC22A, SEMA6B, SEMA7A, SERPINB10, SERPINF1, SETDB2, SEZ6, SF3B3, SFRP4, SH2D4B, SH3BP5, SH3PXD2B, SIGLEC12, SIPA1, SIPA1L1, SIRPA, SKI, SLC10A1, SLC12A7, SLC17A9, SLC24A4, SLC27A1, SLC2A5, SLC2A6, SLC33A1, SLC36A1, SLC41A1, SLC43A2, SLC47A1, SLC49A3, SLC4A8, SLC7A6, SLC9D1, SMAD3, SMARCA4, SMARCB1, SMG1, SMURF1, SNED1, SNTB1, SNX21, SNX8, SOCS2, SORL1, SOX13, SP4, SPART, SPATC1, SPIRE2, SPMIP4, SPRYD4, SRSF3, SSBP3, SSH1, ST3GAL3, STING1, SUFU, SUSD6, TAB1, TAS2R40, TBATA, TBCD, TC2N, TCF12, TCF7L2, TCN1, TEAD3, TECR, TERF2IP, TET3, TIE1, TIFAB, TIMP2, TLR4, TLR6, TMCC1, TMEM154, TMEM217, TMEM263, TNFAIP1, TNFAIP6, TNFAIP8, TNFRSF1A, TNFRSF9, TNNI2, TNS3, TNXB, TOP1MT, TP53INP2, TPD52, TPD52L2, TPM3, TPRA1, TRIB1, TSGA13, TSLP, TUBB, TUBGCP2, TUSC2, TXNDC11, TXNDC5, UBE2G1, UBE2L3, UCK2, USHBP1, USP31, VAC14, VCL, VIM, WASF2, WDFY4, WNT4, XPNPEP1, XPO4, XYLT1, ZDHHC14, ZNF423, ZNF438, ZNF589, ZNF697, ZNF827, ZSCAN18, ZYX

Column: crc-22-0402.pdf-5-Gene
Genes (6): ATM, BRCA1, ERCC3, FANCM, WRN, XPC

Column: crc-22-0402-s05.xlsx-A_Class3_SNVs_indels-Ref_Gene; crc-22-0402-s05.xlsx-A_Class3_SNVs_indels-Gene_ensGene
Caption: class 1–3 variants was 9.42% in 1kGP (Supplementary Table S3) and 19.05% in KiCS (**Supplementary Table S4**)  KiCS Variants  Click here for additional data file
Genes (30): BARD1, BLM, BRCA1, CHD4, CHEK2, DKC1, EGFR, ELN, ERBB3, ERCC2, FANCL, FLNA, HNF1A, HRAS, IDH1, IGF2, JAK2, KIAA1549, LAMA5, MLH1, NFE2L2, NUP214, PAX8, RAD51C, SBDS, SOS1, STXBP2, TP63, TRIP11, XRCC1

Column: crc-22-0402-s05.xlsx-B_Class3_SVs-Gene_name
Caption: class 1–3 variants was 9.42% in 1kGP (Supplementary Table S3) and 19.05% in KiCS (**Supplementary Table S4**)  KiCS Variants  Click here for additional data file
Genes (7): ALK, EPCAM, FANCA, FANCM, FGFR1, NBN, SUFU

Column: crc-22-0402-s05.xlsx-C_Other_SVs-Gene_name
Caption: class 1–3 variants was 9.42% in 1kGP (Supplementary Table S3) and 19.05% in KiCS (**Supplementary Table S4**)  KiCS Variants  Click here for additional data file
Genes (175): A2ML1, ACADS, ADAM9, ADCY10, ADGRG1, AGBL1, ALK, ALOX5, ANKH, ANKLE2, ANKRD11, ARFGEF2, ARHGEF2, ARHGEF9, ATF6, ATG3, ATRX, AURKA, BBS1, CALM2, CASP14, CASQ2, CC2D1A, CCT5, CD36, CD8A, CDK5RAP2, CDKAL1, CES1, CFHR5, CHD4, CIB2, COL1A1, COL3A1, COL5A2, COMP, CORIN, CP, CPS1, CREB3L1, CRTC1, CTLA4, CTNNA3, CTSF, CYP11A1, DENND5A, DISC1, DLG2, DMD, DNAAF4, DNAAF6, DNASE1L3, EDARADD, EHMT1, ELAC2, EPCAM, EYS, FANCA, FANCC, FANCM, FBXL5, FERMT3, FGF16, FGFR1, FLNB, FMO3, FRAS1, FUT2, GLIS3, GLS, GNA11, GOLGA3, GPAA1, GPNMB, GRXCR2, HEXB, HFM1, HINT1, HLCS, HSD17B4, HUWE1, ICOS, IFT172, IGFBP7, IMPA1, KCNMA1, KLHL7, LAMTOR2, LDLR, LEPR, LIPH, LIPI, LRMDA, LRP1, LRP1B, LYRM7, MATR3, MC2R, MCEE, MCFD2, MCPH1, MFF, MICU1, MID1, MPDZ, MRPS7, MTMR2, NACC1, NBN, NCAPD2, NOTCH3, NUP85, OPHN1, ORC4, PACS1, PCLO, PDP1, POLG, PPP1CB, PRKAR2A, PRMT7, PRPS1, RAP1GDS1, RBFOX1, RCBTB1, REV3L, RIT1, RNF212, RNF213, ROBO2, RTN2, RTTN, SAMD9, SAMHD1, SCN4B, SDR9C7, SEMA3A, SERPINB6, SLC16A1, SLC25A19, SLC39A14, SLC39A8, SLC40A1, SLC9A3, SLCO1B1, SRRM1, STAC3, STRA6, STRADA, SUFU, SUMF1, TAC3, TALDO1, TEX11, TFDP2, TLR5, TMEM126B, TMEM67, TMLHE, TMTC2, TNFRSF13B, TNXB, TPT1, TSPAN12, TTC7A, TUBA1A, TYRO3, UNC119B, UNG, UQCRB, USH2A, USP37, VANGL1, VPS13A, ZFAND3
